Paper: PMC11628290
Gene lists read by software from the paper's tables and supplementary files (Rummagene). Names were converted to human gene symbols, whatever the organism studied; row order is not kept.

Column: fendo-15-1443737.nxml-Table_4-Gene
Genes (10): MT-ATP6, MT-ATP8, MT-ND1, MT-ND2, MT-ND4, MT-ND4L, MT-ND5, MT-ND6, NR4A2, PPIG
